Paper: PMC5882539
Source: Rummagene, which extracts columns of genes from supplementary tables. Genes are given as human symbols even where the study used another organism, and not in the table's order.

Column: NIHMS949238-supplement.pdf-3-Unnamed_0
Caption: partial response were randomly assigned to observation or rituximab maintenance for 2 years (see **appendix**)
Genes (14): LCK, PIGZ, ANKRD54, VPREB1, CAB39L, SEMA5A, WDR19, CDHR3, ACP6, PACS1, METRNL, TNFRSF1A, P3H4, CNR1

Column: NIHMS949238-supplement.pdf-4-PTPN22
Caption: partial response were randomly assigned to observation or rituximab maintenance for 2 years (see **appendix**)
Genes (21): CDC42EP3, FBH1, COMMD8, TTYH2, SNAI3, GEMIN7, CXCR4, CAP2, PTPRK, BEND6, ZDHHC23, PARD3B, STAT4, ECHDC1, UNC5B, RNASE6, MOB3B, ANTXR1, LRRC8C, REPIN1, MMD

Column: NIHMS949238-supplement.pdf-5-INPP5A
Caption: partial response were randomly assigned to observation or rituximab maintenance for 2 years (see **appendix**)
Genes (21): OTULINL, KISS1R, AFF3, SHB, RNF144A, TAGAP, SAMD4A, PIGM, CADPS2, DSC2, SHISA8, IGSF10, WNK2, IP6K2, LGALS2, RASA3, ABRACL, RCBTB1, ZNF267, HELZ2, FLT3

Column: NIHMS949238-supplement.pdf-6-PMS1
Caption: partial response were randomly assigned to observation or rituximab maintenance for 2 years (see **appendix**)
Genes (21): DDO, OCRL, MBTPS1, MIPOL1, CSNK1E, CHST10, DCAF12, ZNF677, NAV1, CLEC4F, TIGD1, PGBD1, ABCC5, ZNF112, GAS2L1, DUSP7, JAML, IL15, MOAP1, TTC21A, MACROH2A2

Column: NIHMS949238-supplement.pdf-7-VCL
Caption: partial response were randomly assigned to observation or rituximab maintenance for 2 years (see **appendix**)
Genes (19): CYB561, EPB41L3, F2R, RHOU, CCND1, TENT5A, NACC2, STK33, RXRA, CCDC89, EMP2, PPDPF, ASAP2, DPYD, USP13, QTGAL, ZNF578, MGAT4A, TLR2

Column: NIHMS949238-supplement.pdf-8-Unnamed_0
Caption: partial response were randomly assigned to observation or rituximab maintenance for 2 years (see **appendix**)
Genes (16): FAM171A1, MAP3K21, ASPH, ZNRF2, PDE4B, GADD45A, TAPT1, PPP2R3A, TP53I13, ARPC2, ZNF585A, RAB11FIP5, ARHGEF40, KCNS3, PIK3R3, HUWE1

Column: NIHMS949238-supplement.pdf-9-SPIN4
Caption: partial response were randomly assigned to observation or rituximab maintenance for 2 years (see **appendix**)
Genes (20): ARHGEF10L, RGMA, PEX5, COG1, GNAQ, UHRF2, MCC, TMEM255A, SOX2, ALDH2, CSTA, PNN, ZNF8, KIAA0040, RIN2, PDE10A, UBAP2, PLCB4, SRSF8, TTC39B

Column: NIHMS949238-supplement.pdf-10-ITM2C
Caption: partial response were randomly assigned to observation or rituximab maintenance for 2 years (see **appendix**)
Genes (17): TYMP, SEMA4B, LSAMP, MAP3K20, KIAA0753, TLR5, NUP214, SHE, PWWP2B, GUCD1, CCR2, CLIC2, USP44, NFX1, EFHC1, CD79B, EPS8L2

Column: NIHMS949238-supplement.pdf-11-RGS10
Caption: partial response were randomly assigned to observation or rituximab maintenance for 2 years (see **appendix**)
Genes (21): ODF2, NRARP, FGF2, SAP30BP, PLCXD1, EML6, MDM4, RASSF6, IFTAP, SSPN, SLC2A10, LRP10, ADAMTS3, DYNLT1, FCRL2, TJP1, FRMD4B, ICA1L, EXPH5, BNC2, SPTLC3

Column: NIHMS949238-supplement.pdf-12-VN1R1
Caption: partial response were randomly assigned to observation or rituximab maintenance for 2 years (see **appendix**)
Genes (19): PRELP, IFT172, L3MBTL1, GH1, ALDH5A1, SPART, VASP, SLC66A3, ZNF451, GALNT11, FUBP1, EHD4, LILRA4, TSPAN6, PLEKHM1, NTNG1, TMEM187, MYCL, UBASH3B

Column: NIHMS949238-supplement.pdf-13-C1orf220
Caption: partial response were randomly assigned to observation or rituximab maintenance for 2 years (see **appendix**)
Genes (21): BMP3, SLC8A1, TMEM45A, ZSCAN29, DHTKD1, PTPRS, SPRY2, PLXNA4, SHTN1, SYTL4, TCF4, MATCAP2, PRKCE, H2AC6, ZDHHC9, RNASEH2C, PLEKHG4, ATRIP, CYTH3, GLRX, ITGA1

Column: NIHMS949238-supplement.pdf-14-HADH
Caption: partial response were randomly assigned to observation or rituximab maintenance for 2 years (see **appendix**)
Genes (20): CXCR3, MAP9, BAALC, CSF1R, TRIB2, RAB7B, FOXO1, PPP4R1, NSUN6, GNAZ, PRICKLE1, CLEC4C, SLC1A3, TBC1D14, CHSY1, ANXA1, CRY1, ATOSA, JAM3, ADARB1

Column: NIHMS949238-supplement.pdf-15-PSMD11
Caption: partial response were randomly assigned to observation or rituximab maintenance for 2 years (see **appendix**)
Genes (19): FZD5, IRF5, SLCO2B1, E2F5, CST7, DCHS1, MAN2A1, TCP11L2, TAF10, MAN1C1, RAB32, WDR13, ARHGAP42, GATD1, CGNL1, TIMP2, EGLN3, RPS12, ST6GALNAC1

Column: NIHMS949238-supplement.pdf-16-EPHA1-AS1
Caption: partial response were randomly assigned to observation or rituximab maintenance for 2 years (see **appendix**)
Genes (19): LST1, SOCS7, ABCB1, RAG2, RTN1, RLN1, ANKS6, FAM120AOS, RGP1, MS4A6A, SLC24A3, NPC2, BICC1, LHFPL2, ORAI2, CAP1, FCER1G, ACSL6, RNF130

Column: NIHMS949238-supplement.pdf-17-Unnamed_0
Caption: partial response were randomly assigned to observation or rituximab maintenance for 2 years (see **appendix**)
Genes (19): EPSTI1, XK, DHRS3, TPBG, FAM13A, GZMM, ITGAX, BCL2A1, MEX3C, OGT, SNRNP35, ETV7, RGS6, ARHGAP28, FAT4, GLIPR2, GSTK1, SH2B3, METRN

Column: NIHMS949238-supplement.pdf-18-C19orf18
Caption: partial response were randomly assigned to observation or rituximab maintenance for 2 years (see **appendix**)
Genes (21): NCF2, PAX5, IL12RB1, RUNDC1, DUSP8, PHF2, MYO1F, ST3GAL6, ARMH3, PPAT, EGFR, INF2, GABRB2, CAVIN3, DTX4, TET1, TMEM204, PLXDC1, TANC2, CCDC117, SPTA1

Column: NIHMS949238-supplement.pdf-19-NT5E
Caption: partial response were randomly assigned to observation or rituximab maintenance for 2 years (see **appendix**)
Genes (20): IFT52, ZMIZ1, CACNA1A, RNF166, PBX1, GZMB, CX3CR1, TMEM170B, NCBP3, WDSUB1, CST3, PIWIL4, IFT57, DIXDC1, RASGRF2, RNF41, MARK4, PPP2R2B, C5AR1, ATP2B1

Column: NIHMS949238-supplement.pdf-21-Gene
Caption: partial response were randomly assigned to observation or rituximab maintenance for 2 years (see **appendix**)
Genes (23): FOXO1, DCAF12, AFF3, SHISA8, TAGAP, EML6, TCF4, ALDH2, SEMA4B, GADD45A, RASSF6, ORAI2, ABCB1, PRDM15, USP44, METRNL, E2F5, RGS10, VPREB1, FCRL2, CXCR4, KIAA0040, VCL

Column: NIHMS949238-supplement.pdf-22-Unnamed_0
Caption: partial response were randomly assigned to observation or rituximab maintenance for 2 years (see **appendix**)
Genes (26): RHOBTB2, RIMKLB, LRP2BP, POU2AF1, LTBP1, NKX6-3, RGCC, SIM1, MID1IP1, RNFT2, RRM2B, RSPH14, NFATC4, LRRC37A3, MTSS1, RBM38, RIMS3, MEGF11, RASAL1, MAD1L1, P4HA2, PLA2G15, NSUN7, RIMS2, NCK2, PRKAR2B

Column: NIHMS949238-supplement.pdf-22-Unnamed_1
Caption: partial response were randomly assigned to observation or rituximab maintenance for 2 years (see **appendix**)
Genes (24): XPR1, SMAD1, TMCC2, ST14, SLC35E3, TRIM55, SLC25A27, WASF1, SUSD3, TBC1D1, VTCN1, WNT5A, ZNF804A, SPAG6, ST6GALNAC4, ZCCHC18, YPEL5, SLAMF6, TMC5, TUBB2A, TJP2, ZNF385B, USP53, TDRD6

Column: NIHMS949238-supplement.pdf-22-Genes_with_negative_weight
Caption: partial response were randomly assigned to observation or rituximab maintenance for 2 years (see **appendix**)
Genes (20): TLR10, PAOX, GAPT, TMEM109, ADGRG5, DDIT4, CAP1, RPS18, VASP, CTNNBL1, ZMIZ1, ECHS1, PPDPF, INF2, PARP15, CYTH1, RASSF2, THRB, MACC1, AMPD3

Column: NIHMS949238-supplement.pdf-24-Unnamed_0
Caption: partial response were randomly assigned to observation or rituximab maintenance for 2 years (see **appendix**)
Genes (15): PRDM15, CXCR4, EML6, METRNL, ALDH2, KIAA0040, ABCB1, GADD45A, DCAF12, ORAI2, E2F5, FOXO1, AFF3, RASSF6, FCRL2
